Paper: PMC12460488
Gene lists read by software from the paper's tables and supplementary files (Rummagene). Names were converted to human gene symbols, whatever the organism studied; row order is not kept.

Column: 40279_2025_2217_MOESM3_ESM.xlsx-Supplementary_Table_1-Gene_names
Genes (2409): AAK1, AAMDC, AATF, ABCA12, ABCB6, ABCC1, ABCC4, ABCC9, ABCF1, ABCF3, ABI1, ABL1, ABL2, ABLIM1, ABLIM2, ABLIM3, ABRA, ACACA, ACACB, ACADVL, ACAP2, ACBD5, ACIN1, ACLY, ACO1, ACO2, ACOT13, ACSL1, ACSS2, ACTA1, ACTBL2, ACTN2, ACTN3, ACTR1A, ACTR1B, ACTR2, ACYP2, ADAM17, ADCY2, ADCY9, ADD1, ADD2, ADD3, ADNP, ADRB2, ADRM1, ADSL, ADSS1, AFAP1L1, AFDN, AFF1, AFF4, AGAP1, AGAP2, AGAP3, AGBL1, AGFG1, AGGF1, AGL, AGMAT, AGPS, AGTPBP1, AGTR1, AGTR2, AHCTF1, AHCYL1, AHNAK, AHNAK2, AIFM1, AIMP1, AK1, AK3, AKAP1, AKAP11, AKAP12, AKAP13, AKAP6, AKAP8, AKAP9, AKR1B1, AKT1, AKT1S1, AKT2, ALAD, ALDH1A1, ALDH1L1, ALDH9A1, ALDOA, ALDOC, ALG13, ALG9, ALKBH5, ALPK3, ALS2, AMER1, AMOTL1, AMPD1, AMPD3, ANAPC4, ANK1, ANK2, ANK3, ANKHD1, ANKIB1, ANKRD17, ANKRD2, ANKRD26, ANKRD28, ANKRD54, ANKS1A, ANKZF1, ANXA11, ANXA5, ANXA6, ANXA7, AP2A1, AP3B1, AP3D1, APBA1, APC, API5, APMAP, APOB, APOBEC2, APOE, APOF, APOL1, APOO, APOOL, APPL1, APRT, AQP4, ARAF, ARAP1, ARAP3, ARFGAP2, ARFGAP3, ARFGEF1, ARFGEF2, ARGLU1, ARHGAP1, ARHGAP12, ARHGAP17, ARHGAP21, ARHGAP29, ARHGAP35, ARHGAP5, ARHGAP6, ARHGDIA, ARHGEF10, ARHGEF11, ARHGEF12, ARHGEF15, ARHGEF16, ARHGEF17, ARHGEF2, ARHGEF40, ARHGEF6, ARHGEF7, ARID1A, ARID4B, ARK2N, ARL6IP4, ARPC5L, ARPP21, ARRB1, ARVCF, ASAH2, ASAP1, ASAP2, ASF1A, ASH2L, ASMTL, ASPH, ATAD1, ATAD2B, ATAT1, ATF2, ATF7IP, ATG14, ATG16L1, ATG2B, ATG9A, ATIC, ATL2, ATP1A1, ATP1A2, ATP1B4, ATP2A1, ATP2A2, ATP2B1, ATP2B2, ATP2B4, ATP5F1A, ATP5F1B, ATP5PB, ATP5PF, ATP5PO, ATP7A, ATP8A1, ATRX, ATXN1, ATXN1L, ATXN2, ATXN2L, AVIL, B4GALT1, BABAM1, BAG1, BAG3, BAG4, BAIAP2, BAZ1A, BAZ1B, BCAM, BCAR1, BCKDHA, BCKDK, BCL2L13, BCL6, BCL7B, BCL7C, BCL9L, BCLAF1, BECN1, BIN1, BIN2, BIRC6, BLOC1S3, BLTP1, BLTP3A, BLTP3B, BLVRB, BMP2K, BNIP2, BNIP3, BNIP3L, BOD1L1, BOLA1, BOP1, BPGM, BRAF, BRD1, BRD2, BRD3, BRD4, BRD8, BRF1, BRPF1, BRWD1, BSG, BTBD1, BTF3, BYSL, C10orf71, C11orf52, C11orf68, C11orf96, C19orf47, C1orf174, C1orf198, C1orf21, C1orf52, C2CD2L, C2CD5, C9orf78, CA1, CA14, CA2, CA3, CAAP1, CACHD1, CACNA1S, CACNA2D1, CACNB1, CALD1, CAMK2A, CAMK2B, CAMK2D, CAMK2G, CAMLG, CAMSAP1, CAMSAP2, CANX, CAP1, CAP2, CAPN1, CAPN2, CAPN3, CAPZA2, CAPZB, CARHSP1, CARS1, CASC3, CASKIN2, CASP3, CASQ1, CASQ2, CAST, CASZ1, CAV1, CAV2, CAVIN1, CAVIN2, CAVIN3, CAVIN4, CBFB, CBX1, CBX3, CCAR2, CCDC110, CCDC25, CCDC43, CCDC6, CCDC85A, CCDC86, CCDC88A, CCDC9, CCDC92, CCDC97, CCDC9B, CCNK, CCNL1, CCNL2, CCNY, CCNYL1, CCPG1, CCR1, CCS, CCSER2, CCT2, CCT7, CD2BP2, CD34, CD44, CDC26, CDC37L1, CDC42BPA, CDC42BPB, CDC42EP1, CDC42EP4, CDC5L, CDK12, CDK13, CDK16, CDK17, CDK18, CDK9, CDKN1B, CDS2, CDV3, CDYL2, CEBPB, CEBPZ, CECR2, CEL, CENPV, CEP131, CEP170, CEP350, CEP43, CERS2, CERT1, CFL1, CFL2, CHAMP1, CHCHD3, CHD2, CHD3, CHD4, CHD7, CHD8, CHERP, CHID1, CHLSN, CHMP2B, CHMP3, CHMP5, CHTOP, CIC, CIRBP, CISD1, CKB, CKM, CKMT2, CLASP1, CLASP2, CLCN1, CLDN5, CLDND1, CLEC14A, CLIC5, CLIC6, CLINT1, CLIP1, CLN6, CLNS1A, CLUH, CMBL, CMYA5, CNBD2, CNIH4, CNKSR1, CNN3, CNOT12, CNOT2, CNOT4, COASY, COBL, COBLL1, COIL, COL16A1, COL18A1, COL6A2, COL6A3, COMMD10, COPB2, COPRS, COPS3, CORO6, COX4I1, COX5B, COX7C, CPD, CPEB3, CPEB4, CPSF4, CPSF7, CPT1B, CRAT, CRBN, CREB1, CRK, CRKL, CRLF2, CRTC1, CRTC2, CRTC3, CRYAB, CRYBG3, CRYZ, CS, CSDE1, CSNK1A1, CSNK1D, CSNK1E, CSNK1G3, CSPP1, CSRP1, CSRP3, CSTF2, CSTF2T, CTDP1, CTDSPL2, CTIF, CTNNA1, CTNNA3, CTNNB1, CTNND1, CTPS1, CTPS2, CTR9, CTSK, CTTN, CUEDC2, CUL4A, CUX1, CXXC1, CXorf38, CYB5R1, CYB5R3, CYBRD1, CYC1, CYCS, CYLD, CYRIB, DAAM2, DAB2IP, DAG1, DAXX, DBI, DBN1, DBNDD2, DBNL, DBP, DCAF11, DCAF5, DCAF6, DCAF8, DCLK1, DCP1A, DCTN2, DDAH1, DDHD1, DDI2, DDX10, DDX20, DDX21, DDX23, DDX24, DDX39B, DDX3X, DDX41, DDX42, DDX46, DDX51, DDX54, DDX60, DEK, DENND1A, DENND1B, DENND4A, DENND4B, DENND4C, DENR, DEPDC7, DEPTOR, DES, DGKH, DHCR7, DHX16, DHX29, DIDO1, DIS3L, DKC1, DLAT, DLD, DLG1, DLGAP4, DLST, DMD, DMTN, DMXL1, DNAH6, DNAJA4, DNAJB2, DNAJB4, DNAJB6, DNAJC1, DNAJC2, DNAJC21, DNAJC5, DNM1L, DNMBP, DNMT1, DNMT3A, DNPH1, DOCK4, DOCK6, DOCK7, DOCK9, DOP1B, DPF2, DPH2, DPYD, DPYSL2, DPYSL3, DSPP, DST, DTNA, DTNBP1, DTX3L, DUSP28, DUSP3, DVL1, DVL3, DYNC1H1, DYNC1I1, DYNC1I2, DYNC1LI1, DYSF, EAPP, EBAG9, EDC4, EEF1A2, EEF1B2, EEF1D, EEF1G, EEF2, EEF2K, EEPD1, EFHD2, EFR3A, EFR3B, EFTUD2, EGFR, EHBP1, EHBP1L1, EHD2, EID3, EIF2A, EIF2B1, EIF2B5, EIF2S1, EIF2S2, EIF3A, EIF3B, EIF3D, EIF3G, EIF3K, EIF4B, EIF4EBP1, EIF4EBP2, EIF4ENIF1, EIF4G1, EIF4G2, EIF4G3, EIF5, EIF5B, EIF6, ELF2, ELMO1, ELP4, EMC1, EMCN, EMD, EMILIN3, EML1, EML4, ENAH, ENDOD1, ENO1, ENO3, ENSA, ENTR1, EP300, EP400, EPB41, EPB41L1, EPB41L2, EPB41L3, EPHX1, EPN1, EPN2, EPRS1, EPS15, EPS15L1, EPS8, ERBIN, ERC1, ERCC6, ERLIN2, ERMAP, ESD, ESF1, ESYT1, ESYT2, ETFA, ETV6, EVL, EXOC1, EXOC2, EXOC7, EXOSC9, EYA1, EYA4, F11R, F5, FAAH, FABP3, FAM110B, FAM114A2, FAM120A, FAM124B, FAM174C, FAM177A1, FAM194C, FAM219A, FAM219B, FAM234A, FAM53B, FAM53C, FARP1, FARP2, FASTKD2, FAT4, FBLN1, FBP2, FBXL20, FBXO42, FBXO6, FBXW5, FCHO2, FERMT2, FETUB, FEZ2, FGA, FGD3, FGD5, FGF13, FH, FHL1, FHL3, FHOD1, FHOD3, FILIP1, FILIP1L, FIP1L1, FKBP15, FKBP3, FKBP5, FLCN, FLI1, FLII, FLNA, FLNB, FLNC, FLOT1, FN3K, FNBP1, FNBP1L, FNDC1, FNIP1, FOS, FOXJ2, FOXJ3, FOXK1, FOXK2, FOXO1, FOXO3, FRMD3, FRMD4A, FRMD8, FRMPD1, FRY, FSD1L, FSD2, FTH1, FTSJ3, FUBP1, FUNDC1, FUNDC2, FXR1, FXR2, FXYD1, FYTTD1, G3BP1, G3BP2, GAB1, GALNT2, GAPDH, GAPVD1, GAREM2, GART, GAS2L1, GATAD2A, GATAD2B, GBE1, GBF1, GCC2, GCFC2, GEMIN5, GGT7, GIGYF1, GIGYF2, GIT1, GIT2, GJA1, GKAP1, GLCCI1, GLOD4, GLRX, GMPS, GNAS, GNL1, GOLGA3, GOLGA4, GOLGA5, GOLIM4, GOLM2, GORASP2, GOSR1, GOT1, GOT2, GP1BA, GP1BB, GPALPP1, GPATCH8, GPBP1L1, GPD1, GPD2, GPHN, GPI, GPN1, GPR157, GPRC5B, GPRIN3, GPS1, GPT, GPX1, GRB10, GRB14, GREM1, GRIA2, GRIP2, GRIPAP1, GRWD1, GSE1, GSK3A, GSK3B, GSR, GSS, GSTM2, GSTO1, GSTP1, GSTZ1, GTF2F1, GTF2I, GTF3C1, GTF3C2, GTF3C4, GTPBP1, GUCA1C, GYG1, GYPC, GYS1, H1-10, H1-2, H1-3, H1-4, H1-5, H4C1, H6PD, HABP4, HACE1, HADHA, HAPSTR1, HBA1, HBB, HBD, HBG1, HBS1L, HCFC1, HCLS1, HDAC1, HDAC2, HDAC3, HDAC4, HDAC5, HDAC6, HDAC7, HDGF, HDGFL2, HDLBP, HEBP2, HECTD1, HELZ, HERC1, HERC2, HEXIM2, HHATL, HIC1, HIRIP3, HIVEP2, HK1, HLA-B, HLCS, HMCN2, HMGN3, HNRNPA1, HNRNPA2B1, HNRNPA3, HNRNPC, HNRNPDL, HNRNPK, HNRNPL, HNRNPLL, HNRNPU, HOMER3, HOXC10, HRC, HSF1, HSP90AA1, HSP90AB1, HSP90B1, HSPA12B, HSPA2, HSPA4, HSPA5, HSPA8, HSPB1, HSPB3, HSPB6, HSPB7, HSPB8, HSPG2, HSPH1, HTATSF1, HTT, HUWE1, HYCC2, HYOU1, IBTK, IDH1, IDI2, IFI16, IFIT3, IFT38, IGF2R, IGFBP3, IGFBP5, IGFN1, IGSF10, IKBKB, IL16, ILF3, IMMT, IMPA1, IMPDH2, INF2, INO80, INO80B, INO80E, INPPL1, INTS13, IPO5, IPO7, IQSEC1, IQSEC2, IRF2BP1, IRF2BP2, IRF2BPL, IRF3, IRS1, IRS2, ISOC1, ISOC2, ITCH, ITGA5, ITGAV, ITIH2, ITPKB, ITPR2, ITPRID2, ITSN2, IVNS1ABP, IWS1, JCAD, JPH1, JPH2, JPT1, JSRP1, JUND, KALRN, KANK1, KANK2, KANK3, KANSL3, KAT7, KAT8, KCNB1, KCNJ11, KCNJ8, KCNMA1, KCNN3, KCTD12, KDM1A, KDM5A, KGD4, KHDRBS1, KHNYN, KHSRP, KIAA0232, KIAA0930, KIAA1143, KIAA1191, KIAA1217, KIAA1614, KIAA1671, KIF13A, KIF13B, KIF1B, KIF1C, KIF21A, KLC1, KLC2, KLC4, KLF12, KLF2, KLF3, KLHL21, KLHL22, KLHL31, KLHL41, KMT2A, KMT2C, KMT2D, KPNA1, KPNA3, KRI1, KRR1, KSR1, KTN1, LAMTOR1, LANCL1, LAP3, LARP1, LARP1B, LARP4B, LARP6, LARP7, LAS1L, LASP1, LAT, LBR, LCK, LCP1, LDB1, LDB3, LDHA, LDHB, LEMD2, LEMD3, LENG1, LEO1, LGALS1, LGALS3BP, LGALSL, LIG1, LIG3, LIMA1, LIMCH1, LIMD1, LIMK1, LIPE, LMBRD1, LMCD1, LMNA, LMO7, LMOD1, LMOD2, LMOD3, LMTK2, LNPEP, LPIN1, LPIN2, LRBA, LRCH4, LRIG1, LRP1, LRRC20, LRRC39, LRRC47, LRRC52, LRRFIP1, LRRFIP2, LSM12, LSM14A, LSM14B, LSMEM1, LSP1, LTA4H, LTBP1, LUZP1, LYAR, LYSMD2, LYST, LZTS1, M6PR, MACF1, MACO1, MACROD1, MACROH2A1, MAD1L1, MADD, MAF1, MAGI3, MAGT1, MAK16, MAOA, MAP1A, MAP1B, MAP1S, MAP2, MAP2K2, MAP2K4, MAP2K6, MAP3K1, MAP3K11, MAP3K2, MAP3K20, MAP3K3, MAP3K4, MAP3K5, MAP4, MAP4K4, MAP7D1, MAPK1, MAPK12, MAPK14, MAPK3, MAPK7, MAPK8IP3, MAPKAP1, MAPKAPK2, MAPRE2, MAPT, MARCKS, MARF1, MARK1, MARK2, MARK3, MAST2, MAST3, MAST4, MATR3, MAVS, MB, MBLAC2, MBP, MCC, MCF2L, MCM2, MCM3, MCM3AP, MCRIP2, MCRS1, MDC1, MDH1, MDH2, MDN1, MDP1, ME1, MECP2, MED1, MED14, MEF2A, MEF2C, MEF2D, MEMO1, MEPCE, METAP2, METTL22, METTL26, METTL3, MFAP1, MGST3, MIA3, MIB2, MICAL2, MICAL3, MICALL1, MICOS10, MID2, MIDEAS, MIGA2, MINK1, MITF, MKNK2, MLF1, MLF2, MLIP, MLLT1, MLX, MLXIP, MME, MOGS, MON1A, MON1B, MORC2, MORN1, MPDZ, MPHOSPH10, MPHOSPH6, MPHOSPH8, MPP1, MPRIP, MRE11, MRGBP, MRTFB, MSH6, MSRB3, MTA1, MTDH, MTFP1, MTFR1, MTFR1L, MTHFD1, MTM1, MTMR1, MTMR10, MTMR12, MTMR2, MTMR6, MTMR9, MTOR, MTRES1, MTSS2, MTUS1, MUSTN1, MVB12A, MVP, MXRA5, MXRA7, MYBBP1A, MYBPC1, MYBPC2, MYCBP2, MYCT1, MYEF2, MYH1, MYH10, MYH11, MYH13, MYH14, MYH15, MYH2, MYH3, MYH4, MYH6, MYH7, MYH7B, MYH8, MYH9, MYL1, MYL11, MYL12A, MYL2, MYL3, MYL5, MYL6B, MYLK, MYLK2, MYLK3, MYO18A, MYO18B, MYO1F, MYO9B, MYOD1, MYOM1, MYOM2, MYOM3, MYOT, MYOZ1, MYOZ2, MYOZ3, MYPN, N4BP1, NAA10, NAA15, NAA30, NACA, NACA2, NAF1, NAGK, NAP1L4, NASP, NBAS, NBEA, NBR1, NCBP1, NCBP3, NCF4, NCK1, NCK2, NCKAP5L, NCOA1, NCOA3, NCOA4, NCOA7, NCOR1, NCOR2, NDRG1, NDRG2, NDRG3, NDUFA13, NDUFA3, NDUFB4, NDUFB5, NEB, NEBL, NECTIN1, NEDD1, NEDD4, NEDD4L, NEGR1, NEK7, NEK9, NELFB, NELFE, NEMF, NEO1, NES, NEU3, NEXN, NF1, NFATC1, NFATC2, NFATC2IP, NFIA, NFIB, NFIC, NFIX, NFRKB, NFX1, NFYA, NGFR, NHEJ1, NHERF1, NHERF2, NIBAN1, NIBAN2, NIF3L1, NINL, NIPBL, NKTR, NKX2-5, NLRX1, NMD3, NME1, NMT1, NMT2, NNT, NOAZFP, NOB1, NOC2L, NOL3, NOL8, NOLC1, NONO, NOP2, NOP56, NOS1, NOS1AP, NOS3, NPEPPS, NPM1, NQO2, NR1D1, NR1H2, NR2E3, NR3C1, NR4A3, NRAP, NRBP1, NRDC, NRIP2, NSF, NSFL1C, NSRP1, NSUN2, NT5C1A, NT5C3A, NUCB1, NUCKS1, NUCLEOLIN, NUFIP2, NUMA1, NUMB, NUP107, NUP153, NUP155, NUP188, NUP214, NUP88, NUP98, OBSCN, OCIAD1, OGA, OGFR, OPA1, OPTN, ORAI1, OSBP, OSBP2, OSBPL11, OSBPL1A, OSBPL3, OSBPL6, OSBPL9, OSTF1, OSTM1, OTUD4, OTUD7B, OXR1, OXSR1, P2RY1, P2RY14, P4HB, PA2G4, PABIR1, PABPN1, PACS1, PACS2, PACSIN2, PACSIN3, PADI2, PAFAH1B3, PAGR1, PAK1, PAK2, PALLD, PALM, PALM2AKAP2, PALM3, PALMD, PALS1, PAM, PANK2, PANK4, PAPOLA, PARD3, PARG, PARK7, PATJ, PATL1, PAX7, PAXBP1, PAXX, PBRM1, PBX2, PBXIP1, PCBD1, PCBP1, PCBP2, PCDH1, PCDH18, PCF11, PCIF1, PCM1, PCMTD1, PCNP, PCNT, PCNX1, PCSK9, PCYOX1, PCYT1A, PCYT2, PDAP1, PDCD4, PDCD5, PDE2A, PDE4A, PDE4B, PDE4D, PDE4DIP, PDHA1, PDHX, PDIA3, PDIA6, PDLIM1, PDLIM2, PDLIM3, PDLIM4, PDLIM5, PDLIM7, PDS5A, PDS5B, PDXDC1, PDZRN3, PEA15, PEAK1, PEBP1, PELP1, PEPD, PERM1, PEX1, PEX19, PFDN4, PFKFB1, PFKFB3, PFKM, PFN2, PGAM2, PGD, PGK1, PGLS, PGM1, PGM2L1, PGM3, PGM5, PGRMC1, PGRMC2, PHACTR2, PHACTR4, PHAX, PHB1, PHB2, PHC2, PHC3, PHF10, PHF12, PHF2, PHF21A, PHF3, PHF6, PHF8, PHIP, PHKA1, PHKB, PHKG1, PHLDB1, PHLDB2, PHPT1, PHRF1, PHTF2, PI4K2A, PI4KA, PIAS1, PID1, PIK3R4, PIKFYVE, PIP4P2, PIP5K1A, PIP5K1B, PITX3, PJA1, PJA2, PKM, PKN1, PKP2, PKP4, PLCB3, PLCD1, PLCD3, PLCH1, PLCL1, PLCL2, PLEC, PLEKHF1, PLEKHF2, PLEKHM2, PLIN4, PLIN5, PLN, PLPP7, PLXDC2, PML, PMPCB, PMVK, PNISR, PNKP, PNN, PNPLA7, PNPO, POGZ, POLR1A, POLR2A, POLR3GL, POM121, POM121C, POPDC1, POPDC3, PPA2, PPFIA1, PPFIBP1, PPFIBP2, PPHLN1, PPIG, PPIL4, PPIP5K1, PPM1A, PPM1H, PPM1J, PPP1CB, PPP1R12A, PPP1R12B, PPP1R14A, PPP1R1A, PPP1R1C, PPP1R2, PPP1R35, PPP1R37, PPP1R3A, PPP1R3D, PPP1R3F, PPP1R7, PPP1R9B, PPP2CA, PPP2R3A, PPP2R5A, PPP2R5D, PPP2R5E, PPP4R2, PPP6R1, PRAG1, PRCC, PRDM2, PRDX1, PRDX2, PRDX5, PREP, PRICKLE1, PRKAA1, PRKAA2, PRKAB1, PRKAB2, PRKACA, PRKACB, PRKAG2, PRKAG3, PRKAR1A, PRKAR1B, PRKAR2A, PRKAR2B, PRKCD, PRKCE, PRKCH, PRKCQ, PRKDC, PRKG1, PRKN, PRKRA, PRMT1, PROB1, PRP4K, PRPF3, PRPF31, PRPF38A, PRPF38B, PRPF40B, PRPF6, PRPSAP2, PRR12, PRR33, PRRC2A, PRRC2C, PRUNE2, PSAP, PSIP1, PSMA1, PSMA2, PSMA3, PSMA5, PSMA6, PSMA7, PSMB1, PSMB3, PSMB4, PSMB5, PSMB6, PSMB7, PSMC5, PSMD1, PSMD11, PSMD2, PSMD4, PSMF1, PSPC1, PTCD3, PTCHD4, PTDSS2, PTEN, PTGDR2, PTGES3, PTGES3L, PTGR2, PTK2, PTMA, PTMS, PTPA, PTPN11, PTPN12, PTPN14, PTPN21, PTPN23, PTPN3, PTPRA, PTPRC, PTPRCAP, PUM2, PURA, PURB, PUS1, PWP1, PXN, PYGM, PYGO2, QDPR, QSOX1, R3HDM1, R3HDM2, RAB11FIP1, RAB11FIP5, RAB12, RAB1A, RAB1B, RAB44, RAB6A, RABEP1, RABEP2, RABGAP1, RABGAP1L, RABGEF1, RABL6, RAD23A, RAD23B, RAD54L2, RAD9A, RAF1, RALBP1, RALGAPA1, RALGAPA2, RALGAPB, RALY, RAMP1, RANBP10, RANBP2, RANBP3, RANBP9, RAPGEF1, RAPGEF2, RAPGEF6, RAPH1, RASA3, RASAL2, RASIP1, RB1, RB1CC1, RBBP6, RBL2, RBM10, RBM14, RBM15, RBM15B, RBM17, RBM20, RBM25, RBM26, RBM39, RBM5, RBM6, RBM8A, RBMS3, RBMX, RBMX2, RBSN, RC3H2, RCC1, RCOR1, RCOR3, RCSD1, REEP1, REEP3, RELCH, RELL1, REPIN1, REPS1, RER1, RERE, RET, RETREG2, RETREG3, RFC1, RFFL, RFTN1, RFX3, RGCC, RGS12, RGS3, RHBDF1, RIC1, RIC8A, RICTOR, RIF1, RILP, RILPL1, RIN1, RING1, RIOK1, RIOK2, RIPOR1, RIPOR2, RMDN3, RNASEH1, RNF11, RNF113A, RNF20, RNF25, RNF34, ROCK1, ROCK2, RPAP3, RPGR, RPIA, RPL18A, RPL22L1, RPL24, RPL34, RPL37, RPLP2, RPN1, RPRD2, RPS17, RPS3, RPS3A, RPS6KA3, RPS6KA4, RPS6KA5, RPS6KC1, RPS9, RPTOR, RRAGC, RRAS2, RRBP1, RREB1, RRN3, RRP12, RSF1, RSL1D1, RSRC2, RTN2, RTN4, RUNDC1, RUNX1, RYR1, S100A9, S1PR1, SAC3D1, SACK1B, SACS, SAFB, SAMD4A, SAMM50, SAP30BP, SART1, SASH1, SBF1, SCAF1, SCAF11, SCAF4, SCAF8, SCAMP1, SCAMP2, SCAMP3, SCCPDH, SCD, SCN7A, SCNM1, SCRIB, SCRN2, SDAD1, SDC2, SDCBP, SDE2, SEC16A, SEC22B, SEC31A, SEC62, SELENBP1, SELENOP, SELENOW, SEMA4D, SENP7, SEPSECS, SERBP1, SERINC1, SERPINA1, SERPINB1, SERPINB6, SERPINC1, SESN1, SET, SETD1A, SF1, SF3A1, SF3B1, SF3B2, SFSWAP, SGCA, SGPP1, SGTB, SH2B1, SH3BGR, SH3BP2, SH3BP5L, SH3D19, SH3GL1, SH3GLB2, SH3KBP1, SH3PXD2A, SHANK3, SHARPIN, SHB, SHKBP1, SHPRH, SIK2, SIK3, SIN3A, SIPA1, SIRT1, SIRT2, SIX1, SKAP2, SKIC2, SLAIN2, SLC10A7, SLC12A2, SLC12A4, SLC12A6, SLC16A1, SLC16A10, SLC16A2, SLC16A3, SLC20A2, SLC25A11, SLC25A12, SLC25A4, SLC26A6, SLC27A3, SLC29A2, SLC2A1, SLC2A4, SLC37A4, SLC38A2, SLC39A7, SLC43A1, SLC4A1, SLC4A1AP, SLC4A4, SLC4A7, SLC66A2, SLC7A6OS, SLC8A3, SLC9A1, SLC9A2, SLIRP, SLK, SLTM, SLU7, SMAD2, SMAD5, SMAP2, SMARCA2, SMARCA5, SMARCC1, SMARCC2, SMARCD1, SMC1A, SMC3, SMCR8, SMG1, SMG6, SMG9, SMIM1, SMIM13, SMPX, SMTN, SMTNL1, SMTNL2, SMYD1, SNAP23, SNRK, SNRNP70, SNTA1, SNTB1, SNTB2, SNW1, SNX1, SNX11, SNX14, SNX17, SNX2, SNX29, SOD1, SON, SORBS1, SORBS2, SORBS3, SORD, SORT1, SOS1, SOS2, SOWAHC, SOX13, SOX6, SP100, SP3, SP4, SPAG17, SPAG9, SPARCL1, SPECC1, SPEG, SPEN, SPICE1, SPIDR, SPIRE1, SPN, SPR, SPTA1, SPTAN1, SPTB, SPTBN1, SQSTM1, SRARP, SRC, SRF, SRFBP1, SRL, SRP72, SRPK1, SRPK2, SRPK3, SRRM1, SRRM2, SRRT, SRSF10, SRSF11, SRSF2, SRSF4, SRSF6, SRSF9, SSB, SSBP2, SSH1, SSH2, SSH3, SSR3, SSRP1, STAC3, STAG1, STAG2, STAT1, STBD1, STEAP3, STIM1, STIM2, STIP1, STK10, STK11, STK11IP, STK24, STK26, STK3, STK38, STK38L, STMN1, STRADB, STRIP1, STRIP2, STRN, STRN3, STT3B, STUB1, STX6, STX7, STXBP5, SUCLA2, SUDS3, SUGP2, SUMO1, SUN1, SUN2, SUPT5H, SUPT6H, SUZ12, SVIL, SYDE1, SYMPK, SYNC, SYNE1, SYNE2, SYNGR2, SYNM, SYNPO, SYNPO2, SYNPO2L, SYNRG, SYPL1, SYTL4, SZRD1, SZT2, TAB2, TACC2, TAF12, TAF15, TAF6, TAF7, TAGLN, TALDO1, TAMALIN, TANC1, TAOK1, TAOK3, TAPT1, TBC1D1, TBC1D10B, TBC1D15, TBC1D17, TBC1D22A, TBC1D23, TBC1D25, TBC1D4, TBC1D9B, TBXA2R, TCAP, TCEA1, TCEA3, TCEAL3, TCF12, TCF20, TCOF1, TCP1, TDRD12, TDRD9, TERF2IP, TESK1, TESK2, TEX2, TEX264, TEX44, TEX55, TFAM, TFE3, TFEB, TFG, TFIP11, TFPT, TGFB1I1, TGOLN2, TGS1, THOC5, THRAP3, THUMPD1, TIMM44, TJAP1, TJP1, TJP2, TKFC, TLE2, TLE3, TLK1, TLN1, TLN2, TMCC2, TMCC3, TMEM11, TMEM132E, TMEM181, TMEM184B, TMEM230, TMEM233, TMEM245, TMEM38A, TMEM40, TMEM43, TMEM51, TMEM63B, TMEM94, TMF1, TMOD3, TMOD4, TMPO, TMT1A, TMUB1, TMX1, TMX4, TNIK, TNIP1, TNK2, TNNC1, TNNC2, TNNI1, TNNI2, TNNT1, TNNT3, TNRC6B, TNS1, TNS2, TNS3, TOB1, TOM1, TOM1L1, TOM1L2, TOMM20, TOMM22, TOMM70, TOP2A, TOP2B, TOR1AIP1, TP53BP1, TP53BP2, TP53I11, TP53RK, TPD52L1, TPD52L2, TPI1, TPM1, TPM3, TPMT, TPPP, TPR, TRA2A, TRAFD1, TRAK1, TRAM1, TRAPPC10, TRAPPC12, TRAPPC14, TRAPPC8, TRAPPC9, TRDN, TRIM28, TRIM3, TRIM33, TRIM37, TRIM54, TRIM72, TRIO, TRIOBP, TRIP10, TRIP11, TRIP12, TRPV2, TSC2, TSC22D3, TSC22D4, TSLIG2, TTC33, TTC7B, TTF1, TTLL12, TTN, TUBA8, TUBB4B, TXLNB, TXN, TXNIP, TXNL1, TXNRD3, U2AF2, UBA1, UBA2, UBAC1, UBAP2L, UBE2J1, UBE2O, UBE2Z, UBE3C, UBE4B, UBL7, UBR1, UBR3, UBR4, UBR5, UBXN1, UBXN2B, UBXN6, UBXN7, UCHL3, UCK1, UCKL1, UFD1, UFL1, UGP2, UIMC1, ULK1, ULK3, UNC93B1, UPF1, UPF2, UQCRC1, UQCRC2, UQCRFS1, USE1, USO1, USP10, USP11, USP13, USP14, USP15, USP16, USP19, USP20, USP24, USP32, USP38, USP4, USP45, USP47, USP5, USP7, USP8, USP9X, UTP14A, UTP18, UTP20, UVRAG, VAMP4, VAMP5, VAPA, VAPB, VARS1, VASP, VCAN, VCL, VCP, VCPIP1, VDAC1, VDAC2, VDAC3, VIM, VIPAS39, VIPR2, VIRMA, VPS13D, VPS26A, VPS37A, VPS4A, VPS4B, VPS50, VPS51, VRK3, VSIR, VTI1B, VWA8, WAPL, WARS1, WASHC2C, WASL, WBP4, WDR1, WDR11, WDR20, WDR26, WDR3, WDR37, WDR44, WDR62, WDR70, WDR77, WDR81, WFS1, WIPF3, WIPI2, WNK1, WNK2, WNT1, WRAP53, WTAP, WWC3, WWP2, XIRP1, XIRP2, XPC, XPO4, XPR1, XRCC1, XRCC4, XRCC6, XRN2, YAP1, YBX1, YBX3, YIF1B, YJU2, YOD1, YTHDC1, YTHDC2, YWHAB, YWHAE, YWHAG, YWHAZ, YY1, ZBED8, ZBTB14, ZBTB16, ZBTB20, ZBTB33, ZBTB38, ZBTB7A, ZC3H11A, ZC3H12C, ZC3H13, ZC3H18, ZC3H6, ZC3HC1, ZCCHC8, ZDHHC5, ZEB1, ZEB2, ZFAND5, ZFP3, ZFP36L1, ZFR, ZFYVE19, ZHX3, ZIK1, ZKSCAN1, ZMYM2, ZMYM4, ZMYND8, ZNF106, ZNF148, ZNF281, ZNF318, ZNF365, ZNF423, ZNF512B, ZNF521, ZNF579, ZNF592, ZNF638, ZNF652, ZNF687, ZNF691, ZNF768, ZNF77, ZNF777, ZNFX1, ZNHIT3, ZNRF1, ZNRF2, ZRANB2, ZRSR2, ZSWIM8, ZYX, ZZEF1
